Source: Rummagene, which extracts columns of genes from supplementary tables. Genes are given as human symbols even where the study used another organism, and not in the table's order.

Genes (592): FIBP, GPR37L1, SMG7, FRMD5, TTN, ABCB11, KLHL6, MCHR1, FERMT1, CHRM3, UTP25, NXF3, MYH6, STYK1, GJA1, SMAD2, GARRE1, ZFP69, KHDRBS3, DOCK1, SMAD6, UTS2B, KIAA2013, GALNT17, VPS72, EIF3A, PCDH10, XAB2, MTOR, SRRT, SF3A3, PCLO, DNAJB5, SCAPER, SPATA12, ATRX, DNAJB8, SETD1B, GABRR1, MYBBP1A, ATRN, FBXO11, CDCP1, MLF1, CSNK1A1L, SCN10A, CXCR4, ZFPM2, ZNF805, DBH, SYT1, SGPP1, MAST1, MPDZ, SNX19, EXT1, CDC73, EIF1AX, TNKS, LETM2, E2F5, PCDH15, KCNK13, ZNF268, PGM1, CHGA, CHPT1, CPNE8, OBSL1, ITGA11, ITPR3, UBB, DPYSL2, C6orf52, FAM43B, SPATA31D3, HSPA2, GPR179, VCPIP1, TAF11L14, TNFAIP2, ATP7B, TENM3, CAVIN3, EEF2K, RWDD2A, THTPA, MLEC, BCL7A, GDF2, ZNF254, FGF14, GPCPD1, TRPM3, SORT1, ZFHX4, MAP4K3, POGLUT1, RBMX, G3BP1, ARPP21, DGKQ, MEDAG, IL17RA, NXPE1, OTUD7B, LRRC7, H1-4, PSKH1, TACR2, OR4S2, KCNMB1, ERCC6, CLEC19A, ZSCAN10, UBXN2A, SAP25, RGS17, ZNF316, TFB2M, USP21, RGS22, MSR1, TRMT44, NUP98, DNAH10, TANC2, MREG, NPAP1, PHF21A, MCTP2, PRDM1, KLF17, RLBP1, TAGLN, FNDC10, LIN9, ESRRG, EFR3B, BBS2, BOC, SH3RF3, PRCC, ACSL5, SAMM50, PABIR1, JRKL, TEX10, FAXC, MUC5AC, TMEM74, KCNT1, DENND2A, AXL, ONECUT2, DDX4, GLIS1, PLXNB1, LCE1E, GORASP1, SCAND3, CACNB4, LTA4H, HAUS6, HRCT1, CSNK2B, GPS1, PNPLA6, ISL1, KIN, AVIL, SP3, ABCC6, SELENOK, CNP, HHEX, DOCK2, PAIP2B, C11orf87, TAF9, ACO1, KLHL8, EPB42, SUGCT, WNT3A, TSGA13, SPEG, CDC50A, FLG, NFATC2, INO80B, TRIML2, ZFP36L2, MON2, GABBR1, SLC26A1, CCBE1, SPIDR, SOX11, PLCG1, LMX1A, ZNF611, EMILIN2, KIAA1549, ZNF234, GYPE, CXADR, NLGN1, RBMXL3, CFLAR, NPM1, MCAM, PRKCE, SEMA3E, RAB7A, FTSJ3, COL4A5, PAXIP1, STXBP2, KCNK2, PXDN, SYT17, MYD88, OR4K13, SYT3, DACH2, PRRG3, ETFB, KRT12, ADAM33, ARID1A, ST8SIA1, ARMCX3, SPTBN4, FMNL3, CP, FST, PRORP, SNCG, PROKR1, GINS2, TMED4, PLEC, GRIN3A, NOS1, MFSD6L, CAPN6, TMEM132D, UTP23, TLE1, TOMM40L, MSL2, DLX5, FOXR1, SMIM12, JUN, IQCB1, GALR1, SRRM4, SYMPK, SLC2A2, DYNC2H1, MLLT3, SVEP1, CD83, CLDN8, FAT3, HTR7, ARID1B, ITGB4, DIPK1B, ZNF827, MTAP, MFSD12, CPAMD8, M6PR, IER3, DACT1, STK25, TGM6, H3C2, PRR14L, COL28A1, FOXJ3, NEBL, NALF1, PTCHD1, NF2, NYAP1, ELOVL7, SEMA5A, CDRT4, MGAM, ALDH3A1, SYT4, FAT4, KRT6C, IL5RA, KRT78, SOAT1, ATG9A, ATP1B4, LAMB4, PSEN1, NKAIN3, ARSA, ZNF221, NAV1, BACH2, ATP8A1, ADRB1, GARIN5A, SLC9A4, PCYT1B, ZBTB11, HAP1, EGFR, SORCS1, ZNF518A, PRDM15, CPLANE1, PCDHGA8, SLC8A3, TIMM23B, HFE, AGBL1, IGLL5, FGF10, SEMA3A, ZNF765, XIRP2, ERVFRD-1, ZNF33A, DELE1, VSTM2B, CDH4, SLFN13, PLCB4, CAND2, VSIG1, GRIN2B, KDR, RALYL, POMP, GGCX, OR2C3, DCAF15, SLITRK3, MYT1L, TP53, TRPC4AP, MTMR3, MAVS, AVPR1B, KL, WWC1, NOL4, SLC71A1, ACADS, ABCF3, H1-3, ANKRD27, INSIG2, APOL2, SLC41A2, RAET1E, PLP1, LSM14B, MRGPRX2, INSYN2A, DMD, FAM133A, KLK11, SYCP2L, ELOA2, MCMDC2, SLC16A10, JMJD1C, RYR2, SSH3, RAI1, CTNNA2, RASSF1, CTSF, USP38, TNFRSF1B, PRKAA1, CA10, HECTD4, FAM47A, UPP2, GABRA4, TBATA, EIF5AL1, FAS, GSPT1, MYEF2, MCM8, RAB21, ZCWPW1, PAX5, ICE1, LRCH1, ZFHX3, TXNDC11, NOVA1, SCAF8, MTCL2, SLC5A12, ADARB1, AFAP1L1, MRE11, ALDH8A1, CAMKV, PCNT, CAMSAP2, MYBPC3, FUT9, STIMATE, KMT2D, GRHL2, FAM47E, CLN8, EXOC6B, ZNF33B, CRISP1, DPF2, TMPRSS7, SLC22A14, BICDL1, BSPRY, DCDC1, FLRT2, TIGD1, LRRC61, CUEDC1, TRIM17, NSUN3, NDN, PTGES3, TIE1, ARHGEF10, THEM6, OTOG, EXOC8, RRM1, ATP8B3, MARS2, FEZF2, CACNA1A, DTX1, LINGO2, POLR1A, PRKCZ, DACT2, PF4, ADD2, ANO1, H3C13, GALP, KIAA1217, USP32, MEI4, ARSB, AUP1, SARM1, ADARB2, SIPA1L1, IL17RC, BPIFB1, ZNF530, DYNC1LI2, IRX4, AHNAK2, MMACHC, SIRT1, PKP3, SACK1A, RUBCN, FOXO1, CDKN2D, EXOG, POC5, BICC1, KAT7, ELAVL2, FHOD3, HUWE1, TNS1, NWD2, CHD2, ELAPOR2, SALL4, CMPK2, TRMT9B, KIAA0408, XRRA1, CD34, PLEKHJ1, CNTNAP2, GABBR2, CPD, SPINDOC, MNMIP1, LAMA1, BMP5, SCUBE3, RNF144B, ZBTB14, NHSL2, PLCE1, KLHL2, MLST8, F11, SMIM28, CDH8, KITLG, ABCC9, PEX5L, NOX5, EIF4B, CDH6, LTBP2, ZNF318, RAB1B, DIAPH2, GPR132, PEG3, MYO5A, CCDC73, NOTCH1, SLC30A1, KLHL25, ZNF436, RBM44, GPR63, COL15A1, SCRT2, MS4A7, PHLPP1, RPS20, GANC, OR5AS1, ZNF541, TCTN3, UMPS, COL1A2, SLC5A3, GARIN4, SPTBN1, SLC22A16, MYBL1, KALRN, MEIS3, NCAM2, SPRED3, SOST, CPSF6, CCSER1, RAPGEF4, ACSBG1, ITGA2, HS3ST1, ACAP2, RHOXF2, NIT2, NUDT2, PPP1R13B, RBM33, SHTN1, H3C11, ARPC1B, LRRC32, GPATCH1, RORA, A1BG, CDON, GABPB2, ATP2B4, TTYH3, MEX3B, MAP1B, ZNF738, KANSL1, METTL22, CDH9, TRIM56, FZD1, TINCR, PLA2G2D, MMP11, B3GNT4
Column: HEM3-10-e70456-s007.xlsx-Table_S6-Unnamed_6

Genes (591): NOL4, FST, SCUBE3, SOAT1, CSNK1A1L, ZBTB14, ELOA2, GSPT1, EGFR, IQCB1, CSNK2B, CPNE8, SEMA3E, NKAIN3, ADARB1, POLR1A, DACH2, DCDC1, RAPGEF4, RAB21, ARID1B, KL, NWD2, EIF5AL1, RNF144B, MLST8, RLBP1, DLX5, ZSCAN10, ISL1, GARIN5A, TNKS, KIN, PCLO, AVIL, GPR179, FZD1, FHOD3, UPP2, PLA2G2D, NYAP1, GPR63, SLC2A2, CNP, DOCK2, SLC41A2, RRM1, RHOXF2, STIMATE, FNDC10, SOX11, MLF1, TINCR, ATP8B3, CAND2, DDX4, LRCH1, PRRG3, TMED4, FAM47E, ATRX, TAF11L14, ZNF234, IER3, STYK1, MS4A7, PRDM15, SCAPER, MAVS, ARHGEF10, CHD2, CDC50A, ST8SIA1, GRIN3A, FAS, HTR7, KLHL6, NLGN1, ITPR3, CPAMD8, PRR14L, ACADS, H1-3, OR4S2, NF2, PRORP, DMD, VCPIP1, ZNF541, ITGA11, EMILIN2, MEI4, CNTNAP2, CHRM3, IL17RA, GARIN4, ITGA2, UTP25, PCDH15, LSM14B, HAUS6, LIN9, EPB42, FIBP, DNAJB8, RAB1B, NUP98, MYBPC3, PEG3, TANC2, RORA, DNAH10, METTL22, MYBL1, ZFHX3, SAMM50, CDH6, ADARB2, KLF17, SIRT1, M6PR, EIF1AX, TTYH3, NOVA1, ZNF518A, DELE1, ERVFRD-1, WWC1, TBATA, DENND2A, OTOG, AUP1, ZNF318, CCSER1, PTGES3, LRRC61, APOL2, TP53, CP, RASSF1, ACSL5, STXBP2, GABRA4, RGS22, MCHR1, RAET1E, TACR2, ZCWPW1, GPS1, SPATA31D3, SMAD2, MMP11, MGAM, IRX4, HSPA2, ELAPOR2, BICDL1, XAB2, EFR3B, KDR, DNAJB5, VSTM2B, TNFRSF1B, SHTN1, CPSF6, HECTD4, NXPE1, ACAP2, GRHL2, DACT1, H3C13, NDN, FGF14, CTSF, CLEC19A, POGLUT1, ZNF33A, MFSD6L, LETM2, CDRT4, ALDH8A1, TMPRSS7, ARID1A, FOXR1, FRMD5, KAT7, CFLAR, GLIS1, RBM33, GINS2, ABCC9, OR4K13, GPR132, OR5AS1, CAPN6, MREG, MYEF2, SYMPK, DOCK1, GALR1, KLHL2, PRKCZ, MLLT3, PSEN1, USP32, ZNF436, SEMA5A, CLDN8, SMIM28, SCAND3, SYT4, PRCC, INO80B, F11, C6orf52, PGM1, SLC8A3, PHF21A, BACH2, PEX5L, C11orf87, MRGPRX2, GABPB2, ERCC6, OBSL1, DYNC2H1, CAMKV, MYBBP1A, ICE1, ANKRD27, CDH9, VSIG1, SLC30A1, SPATA12, FAT3, PPP1R13B, MUC5AC, ABCF3, SELENOK, AVPR1B, FAM47A, H3C11, KRT78, SMAD6, NALF1, GARRE1, VPS72, MLEC, FOXO1, PLXNB1, OR2C3, FUT9, EXOC6B, PLCB4, LMX1A, COL28A1, TENM3, AHNAK2, FTSJ3, ANO1, PAXIP1, KIAA2013, MON2, CDH4, ATP8A1, ZNF827, HFE, ACSBG1, ZNF33B, KLHL8, RGS17, SOST, IGLL5, A1BG, XRRA1, RUBCN, SMIM12, PCYT1B, CACNB4, SYT1, UBXN2A, NOS1, SNCG, ELOVL7, UTS2B, SMG7, LINGO2, TSGA13, INSYN2A, PSKH1, SPEG, MSR1, GALP, ZNF530, NPM1, MYT1L, COL15A1, CCDC73, TEX10, KHDRBS3, TFB2M, ELAVL2, BCL7A, TRIM56, PLP1, ARMCX3, RBM44, FAT4, CRISP1, MMACHC, KIAA0408, DGKQ, DBH, PRKAA1, DTX1, PKP3, ATP7B, TRPC4AP, GDF2, KCNMB1, TNS1, AXL, MRE11, ZFP36L2, USP21, SETD1B, NOTCH1, MTCL2, AFAP1L1, SSH3, SLC71A1, PCDH10, H3C2, ZNF738, GORASP1, UMPS, RAB7A, GABBR2, CAMSAP2, DPF2, COL4A5, ARPC1B, TRIM17, SARM1, ADD2, SLC5A12, SLC26A1, JMJD1C, NUDT2, SORT1, GJA1, SAP25, GGCX, PLCE1, EEF2K, POC5, DPYSL2, CDCP1, ATRN, PABIR1, SORCS1, CUEDC1, ZBTB11, ATP2B4, UBB, THEM6, ZFHX4, KIAA1549, ZNF221, SYT3, PRKCE, CD34, ESRRG, FERMT1, GPATCH1, MEX3B, EXOC8, RBMXL3, KLK11, MTOR, SEMA3A, PAIP2B, MAP1B, G3BP1, PXDN, RPS20, MCTP2, CMPK2, PLEKHJ1, MPDZ, NPAP1, HHEX, SPTBN4, FAM133A, MSL2, SALL4, CACNA1A, TLE1, ZNF805, TNFAIP2, ETFB, LRRC7, ACO1, TAGLN, KMT2D, HAP1, MAST1, EXT1, KRT12, SRRT, H1-4, FAXC, CDH8, ZNF611, ZNF254, TXNDC11, GALNT17, FAM43B, GABRR1, TRPM3, RBMX, LAMA1, CHPT1, LRRC32, COL1A2, MYD88, HS3ST1, ARPP21, PCNT, SIPA1L1, GYPE, SCN10A, PCDHGA8, CAVIN3, ADRB1, BMP5, FBXO11, GABBR1, GANC, TRMT44, IL5RA, SLITRK3, MCM8, DCAF15, MNMIP1, LTBP2, SCRT2, CDC73, MAP4K3, CHGA, NSUN3, BPIFB1, PLCG1, NCAM2, PLEC, AGBL1, KLHL25, SF3A3, MCMDC2, KANSL1, SLC22A16, ABCC6, EIF4B, CCBE1, DACT2, BICC1, SACK1A, ONECUT2, PROKR1, ABCB11, DIAPH2, PAX5, SLC5A3, NHSL2, GRIN2B, NXF3, OTUD7B, STK25, MTAP, MARS2, LAMB4, SLC9A4, SVEP1, TOMM40L, KCNK2, CTNNA2, USP38, ATG9A, CPD, ZFP69, XIRP2, TRMT9B, SLFN13, SCAF8, TCTN3, GPCPD1, FLRT2, LCE1E, MFSD12, ZNF765, KALRN, PTCHD1, TIE1, MEDAG, BOC, RALYL, TTN, THTPA, MTMR3, SLC22A14, POMP, MYH6, EXOG, BBS2, ATP1B4, SPRED3, JUN, ZFPM2, E2F5, TIGD1, INSIG2, FMNL3, NAV1, RWDD2A, SYCP2L, CD83, CLN8, HRCT1, ITGB4, ZNF268, FLG, TGM6, RYR2, HUWE1, ZNF316, PF4, KRT6C, DIPK1B, WNT3A, SGPP1, KIAA1217, CA10, IL17RC, PRDM1, PHLPP1, CDKN2D, GPR37L1, SUGCT, TMEM132D, KCNK13, JRKL, KITLG, EIF3A, TRIML2, CPLANE1, KCNT1, NEBL, DYNC1LI2, TAF9, TIMM23B, MCAM, ADAM33, ARSA, FEZF2, FGF10, SPTBN1, CDON, SP3, ALDH3A1, PNPLA6, TMEM74, MYO5A, SYT17, MEIS3, SRRM4, BSPRY, SPIDR, B3GNT4, ARSB, FOXJ3, CXCR4, NFATC2, SNX19, SLC16A10, LTA4H, CXADR, UTP23, SPINDOC, SH3RF3, RAI1, NIT2
Column: HEM3-10-e70456-s007.xlsx-Table_S6-Unnamed_7

Genes (30): TUBA3C, MTAP, MLIP, RALYL, OXR1, MMP16, STC1, LRP12, AFG1L, UNC5D, ZFPM2, PKIA, CATSPER2, HNF1B, ZXDA, WEE1, ZNF567, RGS21, LMBRD1, RPS6KA1, CD36, KCNU1, NAB1, CTNNA3, ZNF236, UNC93A, TACC1, EPHA7, LRRC3B, DNAH5
Column: HEM3-10-e70456-s009.xlsx-Table_S8-Unnamed_9

Genes (29): ZFPM2, ZXDA, CPQ, SBF2, NAB1, SLCO1B3-SLCO1B7, FOXO1, CTNNA3, PDIA3, MMP16, ZNF850, ELAVL2, KCNV1, MLIP, HNF1B, TTLL2, KCNK9, NUDC, MMS22L, ARHGAP44, RGS21, TMEM64, RRM2B, ZNF236, DNAH5, FOXO3, ANKRD46, ADORA2B, LRRC3B
Column: HEM3-10-e70456-s009.xlsx-Table_S8-Unnamed_12

Genes (59): TLE1, IGLL5, CSNK2B, JMJD1C, FIBP, SIPA1L1, DELE1, SYMPK, PRCC, MMACHC, ZNF518A, VPS72, ARID1A, CPD, KLHL6, SPINDOC, CD83, PPP1R13B, POMP, PLEC, STXBP2, PLEKHJ1, TTN, ACADS, SMIM12, CHD2, H3C2, ACSL5, SAP25, MSL2, SPTBN1, SRRT, KIAA2013, GPR132, H1-3, PRKAA1, TMED4, EIF3A, H3C13, TP53, ACSBG1, ABCF3, STIMATE, TIMM23B, PRDM1, LRCH1, POC5, MYD88, CHPT1, USP32, MLST8, H1-4, GPATCH1, TRPC4AP, ARSA, LTA4H, NFATC2, DYNC1LI2, RPS20
Column: HEM3-10-e70456-s004.xlsx-Table_S9-Unnamed_6

Genes (92): TEX9, RPS5, JUND, ZNF804A, CDC42EP3, DDIT4, TLE1, RPL34, CD9, AREG, DLG2, BTG1, TAGAP, RPS19, FOXP1, FTH1, HCK, TCL1A, CHDH, DUSP1, CD1C, CAPZB, GLUL, GRHPR, HIVEP3, CD44, PPP1R14A, SKAP1, RPL21, EEF1B2, RPS12, RPS14, ITGB1, IRAG2, RPS27, CBLB, CD79B, RBPJ, CSGALNACT1, TSC22D3, SOX5, HLA-A, RPS20, RPS6, RB1, VOPP1, PLEK, RPS28, UGCG, TTN, PPIA, ITM2B, TMEM156, ZFP36L2, ZNF331, RGS2, PLEKHJ1, LCP1, SORL1, LYST, ARAP2, LY9, RPL32, CKLF, RPL10, SYK, CD82, ADD1, RPS23, VPREB3, GSN, ARPC2, CLMB, FCRL2, ITM2C, JUNB, TXNDC5, HDAC9, TNS3, APOO, TNFRSF13C, ARHGDIB, EBI3, RPS27A, RPS9, RPL13, TGFBR2, ANKRD33B, RPS3, RPL30, CAMK2D, DAAM1
Column: HEM3-10-e70456-s003.xlsx-Table_S10-Supplementary_Table_10_Differential_gene_expression_analyses_of_PLEKHJ1_mutant_cells_vs_RPS20_mutant_cells

Genes (466): ZNF706, TMED9, RGS19, RAC2, SPCS1, PPM1K, DDOST, SMCHD1, AIP, DNM2, RPS9, RABAC1, NDUFB9, NDUFA13, NOP53, RPL30, LSM2, SIK3, ECH1, NME3, GMFG, RPS24, SCAND1, HLA-DMA, MBD4, SRSF9, ARRDC2, RPL23A, UQCR10, GSTP1, VPS51, CSNK2B, GNB2, JCHAIN, MT-CYB, PIM3, SAT1, GUK1, EP400, ARL6IP5, WSB1, AURKAIP1, SDF2L1, P4HB, PIN1, CDC37, TMSB4X, SNRPC, CNOT6L, LAPTM4A, DYNLL1, PLEKHO1, TMEM134, UTRN, SUMO2, CLMB, H3-3B, ZBP1, MT-ND4L, FKBP8, CORO1B, S1PR4, KRTCAP2, GTF3A, ARPC2, SEC61B, PARP1, IFITM1, ANAPC11, PET100, MBNL2, TNIP1, PNOC, ABHD14B, TRAF4, ATP5MG, CD79B, PTPN1, ZFAT, JTB, CTSH, TAF10, RPN2, SNRPD2, IFT57, EEF1A1, VEGFB, UBXN1, ATP5MC3, POLD4, CIAO2A, OSTC, APBB1IP, ATP5F1B, MT-CO2, FKBP2, SSR3, IRAG2, RAB30, MT-CO1, SNX8, CBLB, APEX1, NFKB2, MAN2B1, BANK1, RPS27L, ORAI2, SPI1, PIM1, RPS2, ARHGAP24, SIPA1, SLC25A5, MCM5, RHOG, RTCB, TRIR, C12orf57, ATP6V0E1, CHMP4A, ZFP36L2, ARF6, CDK2AP2, SH3BP5, CERS4, SEC13, RPL10A, RPS12, PLD5, RPL7A, QTRT1, AP2S1, FKBP11, NDUFB10, SIPA1L3, MRPS21, JPT1, DDX39A, HSF1, PUF60, MPEG1, PGLS, NSMCE3, COX6A1, TNFRSF13B, PPIB, POLR2J, LY6E, YWHAZ, RRBP1, SSR4, C19orf53, RPS23, RPS18, SELENOH, CCL4, UFC1, POU2F2, ARHGAP15, TECR, PPP1CA, DRAP1, CTSZ, SYK, CYBA, RPLP1, CD63, EIF3G, CNPY3, PSMB9, SRPRA, RPL21, MT-ND1, ARHGEF1, COXFA4, TMEM179B, SERP1, PPP4C, VPS41, GNG5, EIF3H, ARHGAP4, TXNIP, ARF5, COX5A, RPL3, HSPE1, RPL11, RPL13A, ARPC1B, EEF1B2, RHEX, ISG20, UXT, CD79A, TUFM, IER5, MYO9B, RPS28, OST4, CD320, BLOC1S1, HLA-DQA1, HCST, PTPRC, RPL13, ERH, TXNL4A, SARAF, TMEM59, CXCR5, FMNL1, COPE, KIAA0040, ATP5MF, ILF3, CIB1, GMIP, STXBP2, PDIA6, SSBP4, AUP1, EIF3D, SASH3, POLR1D, PRMT1, RPS19, NREP, ATP5PO, NDUFC2, ACSM3, MZB1, HLA-DRB1, RPS11, SHMT2, CHCHD2, CNPY2, CD52, EEF1D, TAP1, RPL12, AKR1A1, CXXC5, TBC1D10C, TFEB, TRIB1, SEC11A, WDR83OS, IL2RA, TRMT112, CD48, ATP5PF, PSMB3, PSMA7, RAB11B, EIF3L, RPL18A, CD40, COX6B1, CLECL1, FCRLA, OXA1L, MTSS1, FTH1, CAPG, AFF3, NME2, MRPL34, ATP5F1A, RPS6, BST2, PKM, TLE1, ICAM3, ADRM1, SEMA4B, SEPTIN6, EIF3F, RAD23A, TMUB1, DLG2, NDUFA7, LDHB, EZR, BACH2, HIGD2A, ATP5MJ, GSN, OTUB1, DERL3, MDM2, TMEM243, TMED10, UBB, RPL29, NCF1, SRM, EDF1, TOMM6, UQCRQ, UNC93B1, PGAM1, TBCB, TRAPPC5, CD1C, UBALD2, MZT2B, TRAF3IP3, PRDM1, RPN1, IGBP1, RBX1, RPL4, IGFLR1, TNFAIP3, UQCRH, FBL, LSM4, HAX1, JUNB, PTPRCAP, SLC25A3, PRDX1, CCDC85B, ATP6V0B, PARK7, VPS28, RPS27, DAD1, PSMB10, SPIB, CTSS, CLIC1, TXNDC11, NT5C, MAF1, PRDX4, DUS2, LIMD2, DERL1, NDUFB11, EIF3K, MYL12B, RPS16, SEC61G, IFI30, LRP10, PRDX5, GABARAPL2, RAB31, PSMB8, RASSF6, TMBIM6, CYBC1, RIPOR1, DPP7, RPS19BP1, PHB2, APRT, PRELID1, SEC11C, IL16, CORO1A, GADD45GIP1, HSP90B1, BBC3, ATF4, RPL10, CUTA, RPS5, REEP5, TXNDC5, ERGIC3, LMAN1, TBCA, IL10RA, NDUFA1, HLA-DPB1, MGAT5, FCGR2B, NEDD8, PNRC1, ARPC5, GRK2, NDUFB7, RBM17, ACTB, RASGRP2, PDCD4, CD82, LBH, MRPL4, RPL27, DUSP5, MARCHF3, EIF4A2, HCK, RGS1, RPS27A, XBP1, MT-CO3, BRK1, REX1BD, SSR2, DDX5, HM13, BBLN, ZFP36, PEBP1, RGS2, UBL5, NDUFA2, HSH2D, HLA-DMB, RPS3, PSMB4, RPL15, HLA-DQB1, COTL1, TSPAN33, CSK, LAMTOR5, BANF1, CYC1, MID1IP1, UBA52, SHISA5, SLC44A2, CDKN2D, GORASP2, TMEM258, LYN, ARNT, ATP5F1E, RPL18, KDELR2, PIM2, HLA-DPA1, MIF, H2AZ2, PSME2, HLA-DRA, ERP29, SYVN1, P2RX5, TRABD, UQCRFS1, SHFL, PPIA, ARPC5L, NDUFV1, IFNGR2, HPCAL1, ISCU, NOP10, SPCS2, RAC1, NSA2, YPEL3, CIRBP, LMAN2, CBX4, BLNK, RPL35, MT-ATP8
Column: HEM3-10-e70456-s008.xlsx-Table_S11-Supplementary_Table_11_C1_cells_differential_gene_expression_analyses_of_del6q_versus_copy_neutral

Paper: PMC13570779 (part 2 of 2)
